Paper: PMC7391569
Source: Rummagene, which extracts columns of genes from supplementary tables. Genes are given as human symbols even where the study used another organism, and not in the table's order.

Column: 12864_2020_6925_MOESM1_ESM.xlsx-Supplementary_table_5-Unnamed_7
Caption: of 40 individual sheep, including CKA, TAN, BAK, and OLA (for each, n = **1**)  Additional file 1: Supplementary Table 1. The genetic variation information of SNPs and indels in sheep breeds. Supplementary Table 2. The level of genetic diversity in the four populations. Supplementary Table 3. Amount of ROH at different lengths. Supplementary Table 4. Host genes of CKA Specific missense mutations for GO and KEGG analysis. Supplementary Table 5. Summary of candidate genes in the Chaka sheep population detected by XP-CLR statistics. Supplementary Table 6. The list of GO and KEGG analyses for genes with high selection signature by XP-CLR. Supplementary Table 7. Summary of candidate genes in four sheep populations detected by Fst statistics. Supplementary Table 8. The list of GO and KEGG analyses for genes with high selection signature by Fst. Supplementary Table 9. The range and amount of sequence data. Supplementary Table 10. Sample collection and sequencing information. Supplementary Table 11. Optimum for population differentiation according to CV errors
Genes (348): NPSR1, FADS1, BAZ1A, PCID2, AGFG1, CACNB3, GPC5, GTPBP4, SLC1A1, MED12L, S100A9, CPNE5, PLD2, TMC7, TRPM3, GDF11, AUH, EXOC8, DDX23, EFCAB3, PLCB1, NMUR1, CYRIA, PPIL1, HMGA2, GLS, TKFC, TMEM71, FCRLA, PRNP, SMG7, CHN2, PLA2G4F, AASDHPPT, BPIFB6, HLTF, CDH18, CHKB, ANAPC4, JAK2, MAML2, FMN1, HPS3, HOXB13, COMMD7, SF1, EMILIN2, SUB1, TGFB2, MACROD2, PDCL2, NSUN3, LGI2, DPF3, UHMK1, TMC5, RERG, TMEM106C, DGKB, PTPN2, GBF1, ARFIP2, VPS39, USP37, TNRC6C, THSD7B, ADCY4, GTF2I, NTRK1, SYT17, POU6F1, GABPB1, SASH1, MAPRE1, TMEM138, OLFML1, NAMPT, DOCK8, MFSD8, GFI1, P2RX7, IQGAP2, DNMT3B, BTBD16, SPRTN, LTB4R, STARD4, BATF2, MCTP1, CACNA1E, PURG, RTKN2, ZNF831, FIGLA, NRXN2, CUL5, GNAQ, CDC42BPB, HIBCH, PIBF1, KRT72, SETDB2, MRPL36, SYCE3, NCAM2, PET117, PXN, CUL4A, PHF20L1, SEMA5A, AADACL3, TPD52L2, EVI5, ADAMTS1, SYK, FCGR2B, PLK4, KRT71, P2RY12, CAB39L, SCML4, CPVL, DSE, BARHL2, KRT2, PTN, MAP3K14, THTPA, DIP2C, CCR7, ABHD16B, PI4K2B, VDR, RNMT, RNF24, NMNAT2, ICA1, CDH26, GNPAT, EVX1, PGLYRP4, TXNDC11, CTSS, LINGO2, NSL1, MPC1, CAMK1D, MYOM1, DNAAF11, TMPRSS4, KIF16B, TENM3, OSBPL2, COL19A1, HDC, ARPP21, COL2A1, CLEC4F, PIK3C2G, CRADD, IRF2BP2, RASGRF2, EGFR, IRAG1, SPATA6L, GUCY1A2, KIZ, SNN, ZFHX2, CIDEB, NGDN, ZNFX1, CCDC146, MCRS1, LPL, RASAL2, PTPN3, RAB39A, OCIAD1, RIPK3, HEATR5A, MGME1, CPED1, SMIM11, MBOAT2, GGH, CNOT9, TTC12, DAZAP2, PROZ, F10, PTGS1, SH2D1B, JPH4, RASGRP2, WDR37, CPT1B, NCCRP1, MAST2, SCAF8, OVOL2, FEN1, GRIA2, TLE4, ATG4C, SLPI, TMEM258, CDH8, NUPR1, EGLN1, GPATCH8, CTH, GSC, IFT81, CTTNBP2, TMEM165, CCDC82, SLC35F2, LRRC71, DLG2, MAN2C1, LYVE1, PIK3R3, FIGN, PRDX6, CAMK4, RRM1, S100A8, LTB4R2, NDUFS6, NOP9, NEGR1, CARS2, ABCB9, LRRC4C, ADAMTS5, NEIL3, TPH2, RANBP2, PEAR1, CHRM3, SRI, SDHAF2, PLCZ1, OTOA, SPATS2, IGSF23, MAP4K2, PAK4, ZCCHC4, COP1, SLX4IP, TATDN3, KCNH3, TBCE, PRND, CDH23, IKZF2, PYGM, MPDZ, TMEM216, BPIFB3, NEIL1, LPIN2, EVI2B, NECTIN3, LAMA5, NGEF, COMMD4, SMAGP, GJD2, CPSF7, RGS6, PREP, LIPG, PLPP6, DNHD1, ADSS2, BCL6, PPP1R12A, SYT9, SCN8A, SLC22A12, KANSL2, CSN2, ARHGEF11, SMOX, RBPMS, SGF29, HORMAD1, SRD5A3, GPR83, MC5R, MTMR3, ATP8B4, WDR89, E2F2, TTPA, NF1, PDYN, CNTN1, CRCP, SPATA32, NMU, RPS6KA2, EVI2A, SLC9C2, BPGM, ZNF462, PREX1, DDR2, TIMM10B, ADRM1, RASGEF1B, MECOM, KMT2A, RRP15, ZCCHC7, SARNP, PLCXD3, CCNT1, AP1G2, RGS4, ING1, SLC39A9, AZIN1, MYRF, SPATA45, BACH2, SATB1, KRT74, CCSER1, PRDM5, MINK1, KRT77, TBC1D32, IGF2BP2, SIRT4, EFCAB8, KRT1, FAM217B, AADACL2, SPAG16, MAML3, DDB1, BPIFB2, CNTN3, DMBX1

Column: 12864_2020_6925_MOESM1_ESM.xlsx-Supplementary_table_7-Unnamed_7
Genes (1287): RERE, LIN28A, ADD2, TTC28, BPIFC, ANO1, BCL2L1, UNK, CDH18, CHD8, ZC3HC1, FBXO8, RTN4, CAPZA1, IL12RB2, KIAA2012, SLC4A8, LGALS2, VWA8, HMGN2, FRYL, SMYD3, MRPL28, RPAP1, TEX2, NCOR2, ATG5, TDRKH, FOSL2, PGBD5, P2RY13, B3GALNT2, STRBP, GLOD4, ITFG2, SMARCD1, TRAF3, YPEL1, BATF3, TGM2, SLC2A6, G2E3, GRM8, PCED1B, HAUS2, ATP8B4, LGALS12, RHOC, HOXC5, CALCR, BBS9, CDK14, MEGF9, FZD7, HHIP, NFKBIA, SAP130, TMEM42, FBXO4, DNALI1, NANS, BPTF, CPPED1, KANSL2, PHF21B, LRPPRC, CDC123, NOL12, CRCP, PLAGL1, TXNRD2, TATDN3, SPX, SNTB1, KCP, PARM1, TRAK2, PSMC6, TENM3, GNE, CASKIN2, SLF2, CEP85L, CATSPERT, PSAP, WWC1, OPRL1, FMN2, NMNAT2, XRN2, RCE1, RORC, NEUROD4, SMIM20, RB1, RAB3GAP1, NUP43, RABL6, CPLX2, RYR1, CNTN4, PHF21A, POLN, GABRG3, HOXC10, UBR1, VPS39, FNDC4, BACH2, HOXC4, GABPB2, ATF7, IRF5, RASGEF1A, DDHD1, ERN1, ARSA, MACROD1, FANCC, GLRB, CHRNA4, SERPINE2, MAP3K12, CLTA, PLAAT5, MKLN1, ZNF106, DSCAML1, PTGR2, SCN8A, CCDC177, GRID2, NPFF, ANXA9, BANF1, SEC61A2, GBE1, ACP7, ARHGAP10, ELOVL6, SLC25A3, TYR, MYO16, PLPPR2, PRDM10, DICER1, WDR90, ICA1, MINDY1, NELFA, GYS2, FGF9, HID1, SETDB1, TMPRSS6, TANK, LRRC57, AXIN1, RAB29, ANKRD17, CIMAP1C, CDX2, TMEM270, NT5E, CCDC78, LYZL6, TMEM181, ISCA2, NAIP, FITM1, GRK2, KAT6B, PPM1K, SOX6, PCBP2, LUZP2, LRRC3C, MYO15A, PHTF1, KRT80, UBE4B, SLIT3, PCMTD2, GANC, UGGT1, TCF12, PRKAB1, TMEM163, NRBP1, BHLHE23, FDFT1, PSME1, FAM227B, ETV3L, MCM10, CARHSP1, SYTL3, NSFL1C, SLC6A17, ELAVL4, FGF5, ACO1, NMNAT3, TSSK4, IL17REL, LONP1, LPAR1, BCKDHA, PAX5, STARD9, RRM1, AAMDC, APCS, GSTM3, RAB40C, GTF2A1, ESRP1, ADRA2A, GPR176, GLCCI1, TXNDC5, AGBL3, SCD5, TP53INP1, LPAR6, TNRC6C, EML6, GTF2A2, CHKB, INSRR, ITGB4, TIMP2, ATF6, SMIM5, KCNQ5, IRF9, FER, DAB1, SLC25A19, KCNK16, NPC2, PELO, BMPER, MIF4GD, NEMP1, POLE2, TSPAN16, MRPL58, ROBO2, CLNS1A, MAPKBP1, PFKFB2, PDCL2, BRD1, FIGLA, HOXC8, USP2, NUP98, ARVCF, MAMDC4, MYH15, LYSMD1, DTNB, PDHB, GALNT6, CLK2, S100A9, ERO1B, ITPRID1, IBSP, CD151, STYX, DUOXA2, KMT2D, PUS7, PTK6, ERBB4, ARHGAP15, ATP13A3, AIG1, CACNG1, EMC9, TCEA2, ASH1L, RASAL2, SUPT16H, RPS29, GRB2, MMP23B, URAD, STMN3, OTOP3, PID1, MASP1, SNTG1, RPN1, HEPHL1, EFCAB8, CSF3, COL20A1, BCL6, MIEF2, SMCR8, UMAD1, ZDHHC8, HCFC2, C4BPA, AFMID, CRTC3, GPR156, ARAP1, ATXN1, HPCAL1, FEN1, MYT1, GNAQ, SGTB, ARHGAP26, SUN5, PTPN12, KCNK17, TRMT2A, AHCY, DRC2, GP5, GLRA3, PTPRE, FRY, GHR, LGALS1, AASDHPPT, CRADD, NGEF, LGALS3BP, DDX56, HCN3, IRAK1BP1, RND1, OGDH, CD207, BPIFB6, CADM2, TBCE, RHBDL1, SLC25A22, NUP85, TANGO2, STK32C, MAPK8IP2, MOV10L1, NUCKS1, MRPL13, CATSPER1, GPCPD1, ATP6V1F, MPZL2, RGS19, REEP3, ST7L, DDX27, KIAA1549L, DPYSL4, EEFSEC, LMBRD1, CANT1, THAP1, EBF4, P2RY2, SIRT4, NHLRC4, CCR5, NTRK2, PODXL, DBX2, ASPNAT, FMOD, BPIFB2, GGA3, ZGPAT, MAP4K1, LMTK1, NRIP2, EEF1A2, LEF1, SATB1, RNF145, LATS1, CMSS1, MEPE, TMEM94, GALK1, MAPK1, MYOM1, ORMDL3, METTL18, HMGCR, PLCG1, RANBP1, FBXO7, CCRL2, FBXL16, CELF1, MCAM, TAF5, CDK5RAP2, DNM2, KRT7, THEM5, ALX1, CECR2, LRRC4, PAPPA2, MED12L, KRT71, DHDDS, GPM6A, TBXT, KRT74, PRKG1, RINT1, SLC26A9, DENND1A, GGA1, NOL4, PC, MFRP, PRPF6, AQP6, SRD5A3, NFKB1, IRF2BP2, ERICH3, ZNF777, EDF1, TRAF1, NSL1, SS18L1, ZNF512B, SNX14, SORD, NAMPT, LINGO4, KRT72, SPTBN1, VGLL3, ZDHHC3, SCCPDH, ELOA, ZNF180, KCNH8, FKBP1A, RNF31, SOX10, TMOD4, HOXC12, TMEM132A, MAML2, HOXC6, PHACTR2, PTPN5, PGLYRP4, ADCY2, RAB11FIP4, CEP112, CDH4, SHMT1, MMP24, ACTN4, FDPS, MYMK, NPBWR2, RUSC1, AMHR2, TRIM14, FGF23, RASGEF1B, NEMF, CFL1, EIF1AD, ATG101, KIAA1755, PMM2, PLCXD3, IRF4, CEP295, TIPE2, EMP1, SUB1, GRIA1, SLC24A2, DUSP29, RGS5, DLGAP1, HEATR5A, SEC61A1, NUDT9, FAM168A, CEMIP, BPGM, ZNFX1, PHIP, IGSF22, IGFBP2, PDXP, TPST1, SESTD1, HOXC13, ARL1, CEP170, LRR1, BPIFB3, TRAPPC13, INTU, CLEC3B, LTF, TARBP2, GPR83, IL33, KLF9, TNFRSF19, DGKB, DMRTB1, NFIB, SRMS, SMG7, MRPL9, FERMT1, CHST15, FLII, PPFIBP2, JAZF1, ADCY6, ZNF654, KIF6, CRYBB2, ARFGAP1, RHO, BMP7, TAF4, BPIFB4, DGCR8, SNX22, IGSF23, SOCS3, DPP6, PMAIP1, LSP1, ARHGAP17, HPS1, FGF6, PRL, AQP2, LAMA5, ZCWPW2, REC8, CLEC4F, RPAP2, IL2RB, PICK1, PM20D1, ATG4C, EIF4E, HOXB2, TMEM154, LLGL1, RECQL5, ZMYND11, RAB5C, CFLAR, MYOM2, ZNF703, RAB22A, NBEA, TUBGCP6, B9D2, LRRC15, CIAO3, FAM184B, RAPSN, ARFRP1, PRPSAP2, CABLES1, BDP1, SYTL2, NATD1, CGGBP1, MYO1E, SLC17A9, VPS41, IL17RA, DNMT3A, CEACAM16, GNL2, POPDC1, CHP1, SP1, CACFD1, CALD1, S100A8, PEAR1, ZBTB43, RSBN1, ERC1, EFEMP1, DDX23, SLC41A1, ABCG2, NUDT5, NRXN3, SMC5, DPYD, HOXB1, CAPN8, SYT17, C8B, SASH1, GPC6, KCTD6, HTT, MESD, ATP8B2, RDM1, ALKBH5, SNAP23, IFI44L, PARP1, WNT10B, GTF2A1L, CDK5RAP1, RTF1, ZBTB46, SYCN, ADRB1, VPS33B, ANXA10, SMIM11, NPHP3, KLF12, PET117, TNFSF10, STIP1, RO60, METAP1D, RAB37, SART1, GPR18, SELE, PPDPF, WDR76, PSMA7, PDCD11, BRINP1, HAX1, NEU2, BNIP2, MAML3, ARHGAP20, TMPO, SPAG16, NT5C, IFNE, NKX2-6, HOXC11, TMEM184A, NKX3-1, BTG2, MAST4, ETV3, CACNB3, GDPGP1, EXD1, COQ6, CORO1C, PGAP6, TGIF2, OLFML1, P2RY6, GXYLT1, HPSE2, HEMK1, C1QTNF1, PRUNE1, UBE2D3, EXOSC5, CP, AQP5, AMOTL2, CCIN, DMAC2, ZSCAN20, SPACA1, COMTD1, VPS72, PDE4B, CDK8, SEL1L3, RNLS, TMCO1, LIN28B, GHDC, SEL1L, RGS13, TESPA1, TOP2A, LTN1, RORA, FGF7, CSMD1, PARVB, JMJD8, MGAT2, GULP1, CLPB, SLC27A2, DYNC1I1, TOP1, LRFN4, EN2, SLC39A9, LTBP2, SAFB, PANX2, CST6, CDC42EP3, ELOVL7, STUB1, PTPN13, ULK1, RTCB, GON4L, ABCD3, NPC1L1, GPR183, APLP2, PLCL2, NMU, ABLIM3, CERS5, TMEM86A, GPHN, TAFA3, FOXM1, DLGAP4, STIM1, RPL11, PTPRO, TRABD, CAPN15, CDC42SE1, RARA, TTC13, FSIP1, EVI2A, SUMO2, TEPSIN, SELL, CENPE, LLGL2, ARHGEF17, PLPPR1, YOD1, MAPK4, CEP131, PSMC3, SMN2, CD300E, CIB1, TMPRSS4, GMEB2, LRRC71, QTMAN, MIB2, TMEM252, UBE2H, GABPB1, CRYBB3, RTEL1, RRM2, EIF2S2, LNP1, UBAP2L, TEX14, PREP, VASH1, POLK, BNIPL, CNIH4, SMARCA5, NAB2, RALA, ANGEL1, SYN3, SH3BP1, GARRE1, MYRF, CHMP4B, NF1, INTS1, N4BP2, ODAM, LINGO2, SLC24A4, PPHLN1, THY1, CCDC82, STAP1, MRPS6, CCNB2, P4HA3, STON1, MYL9, CATSPERB, NR4A1, UNC45B, TCHHL1, OPCML, KCNK2, DOCK1, LNX2, MAFK, MPZL3, MAP2, POMP, SSH3, MRPS7, STON2, CPLANE2, SRI, FADS1, NEIL2, OSBPL2, CEACAM19, EREG, TYRO3, DEPDC1B, MICALL1, TTLL11, ADRM1, IKBIP, PRR15, RGS12, RECQL, CIT, SLC1A1, SNIP1, RTP1, IGF1, GPC5, DNAAF2, LTK, DUOXA1, MDN1, OTOP2, HSPBAP1, ZMYM4, CCNT1, RIPK1, MRE11, ITGB8, RNF26, TMEM91, C2CD4D, CCDC159, POU2AF3, GALK2, ESRRG, MOV10, SLC25A31, TMEM109, CERT1, KCNQ1, HCRT, VDAC2, TMEM87A, CCDC88C, SLC25A21, DIP2C, TLNRD1, NPR3, TSPAN19, TTLL8, BACH1, UBL4B, ABHD16B, GJA10, LIME1, ZNF410, PARD3B, TTBK2, SHCBP1L, DYNLT1, MRRF, KCTD2, APC, IFT122, SNX32, HPS3, SLC24A5, SANBR, UNC5C, PPIA, PDE10A, KLHL41, ZZZ3, SAP30BP, SCARA5, GPR137B, BNC2, ITPKA, MLLT6, DCTD, ERLN, ITGA1, PPIB, RTP3, SCAMP5, RALY, KRT23, PXK, BRF1, KCNJ15, C8A, TMEM165, SP9, OVOL1, RUVBL1, AADACL3, TMEM196, PRNP, KDR, TIGAR, PRR27, NGRN, PXN, IL12B, GPD1, PRR13, GID8, PPP4R3A, FCRL3, TMED4, MMP17, C1QL4, HDHD5, ATP5PD, COL25A1, FASTKD1, CBX7, ADAMTSL1, TNS3, RRS1, GLIS1, PEPD, PSME2, CERS2, TBC1D5, ERO1A, CHN2, WDR26, MYO3B, CIRSR, MDP1, PPCDC, DDX51, FOXN2, B3GNT8, PDS5B, SLC46A3, MED24, MSTO1, ALG10, ARMC7, CPXM1, UBLCP1, KRT5, STAT6, ADAM29, ENTPD5, TAF1D, PDS5A, PRR35, TMEM126A, MGA, GATA4, SRGAP3, KAT2A, IQGAP1, FLT1, SOBP, EPS8L3, ZNF280D, SOX18, XCR1, RCBTB2, VPS53, CORO2A, TARBP1, TMOD3, RSF1, GAB1, CTSB, SETBP1, NKX2-4, RWDD2B, CBL, ASTN2, RHOU, DLC1, MANBA, SSMEM1, INTS4, TGFB1, GAL3ST3, RPGRIP1, PRKAG1, DNAJC22, USP7, MCCC2, CLOCK, SEMA6C, UGT2A1, CDCP1, CREBZF, R3HCC1L, UBAC2, SPTY2D1, PTGS1, RAB2B, KRTCAP3, ITGAL, MITF, MICAL3, PPM1J, SIRPD, PTGER3, ARF6, VRK1, SLC8A3, SUGCT, BAZ1A, CCDC183, SOX9, GALE, USP18, DGKG, MYEF2, ANKRD6, BCAS1, GNA12, KCNQ2, NAB1, SEPHS2, SPRED2, BHLHE40, UTP20, DDN, FSTL1, SLC4A7, PLEKHM3, PLAG1, BARX1, ZBED4, CHCHD7, TNFRSF6B, RFX2, CCND2, TC2N, FKBP11, C4BPB, ADA2, SERPINB1, OAZ3, SIRPB2, ZC2HC1B, UCHL5, HDC, IPO4, DNAJC1, JAML, TLCD3A, CARD11, LARP4B, MSANTD1, OVOL2, LRRC58, NCCRP1, TMOD2, UBA5, PLEKHD1, RNF170, KDM2A, FEM1A, KIAA1217, PITHD1, HLTF, PNPLA2, GLT8D2, LAMA3, AMN, DNAJC5, EVI2B, PSMD14, RAB14, NEUROG1, GSDMB, ANKRD49, DHX9, BIRC5, RASSF10, SPIC, RNF6, TICAM1, IFT172, GEMIN4, LRRIQ1, PSMD3, DMRTA1, LKAAEAR1, FAM186A, SEMA4B, TWIST2, ATP6V1E1, SLC45A3, F13A1, ASIP, SNX1, IFI44, UBE2T, DLX1, FLRT1, BPHL, ARHGEF11, MAP2K3, EIF3K, MSRB3, RPL36AL, HAGHL, TBC1D22A, NCKAP5, METRNL, PTPRG, NSMCE2, PKLR, PALS1, RPTN, UNC13C, ZEB1, SLC16A5, GJD3, POLR2F, FRMD5, RTP2, PRKCE, CENPU, ADHFE1, TPD52L2, GNA14, PRKD1, C1QTNF5, SLC38A10, SLC5A3, NOC4L, ATXN7L1, SGPP1, HSPA4L, SLC39A13, HOXB3, R3HDM1, TBCA, GSN, OXCT1, RHEBL1, ARF3, PGM5, PYROXD2, CDC42BPB, FLNC, METRN, TROAP, TMEM233, SPINK14, DUOX2, SNTA1, MEIS2, PAK4, ZNF133, ANTKMT, DAGLA, LARP4, TRIB1, LYRM2, TSEN54, LYPLA2, DTWD1, ERG, HOOK3, ASCC3, DHX58, EIF2S1, HRH3, PPIL2, SSU72, AQP10, TNKS, NTRK1, ADRA1B, TMEM209, PDE2A, MICU1, TOP3A, GOLT1B, PIGQ, CEND1, ATP6V1D, HOXC9, DUSP22, TAF4B, POU2AF1, HSD11B1L, CACNG4, PRIMPOL, PHF19, GLIPR2, SNX31, GRIN2B, FAM161B, TM9SF1, SND1, OCIAD1, MTG2, IKZF2, UCKL1, UBA6, SAMD8, ADAMTS18, RPLP2, BCL2L13, SLC39A8, KIDINS220, LSM14B, DYM, FLT3, GPR87, MAN1A1, EP400, CDC42EP1, CASP8AP2, APOBEC3F, PRPH, RNF38, MTHFD2L, KLHDC10, ADAMTS13, TMEM258, GAP43, JAK1, PRPF19, WRNIP1, CEP44, TRPS1, LCORL, CCDC136, XRCC5, FILIP1L, CDH23, FBXO42, PLA2G1B, HSPB9, THSD4, SRSF4, CEACAM20, SCUBE3, ICA1L, MTBP, RPL36, EXOSC7, STRADB, NTN4, WNT1, JPT1, CDR2L, H3-3B, NQO2, GSDMA, PRKDC, PIP4K2A, IL10RA
